Gene lists read by software from the paper's tables and supplementary files (Rummagene). Names were converted to human gene symbols, whatever the organism studied; row order is not kept.

Genes (14): SLC2A1 SLC2A10 SLC2A11 SLC2A12 SLC2A13 SLC2A14 SLC2A2 SLC2A3 SLC2A4 SLC2A5 SLC2A6 SLC2A7 SLC2A8 SLC2A9
Column: v1.xml-Table_1-Humangene_name

Genes (11): SLC2A1 SLC2A11 SLC2A12 SLC2A13 SLC2A14 SLC2A2 SLC2A3 SLC2A4 SLC2A5 SLC2A6 SLC2A7
Column: v1.xml-Table_1-Protein_name

Paper: PMC4104978
